Paper: PMC5531659
Source: Rummagene, which extracts columns of genes from supplementary tables. Genes are given as human symbols even where the study used another organism, and not in the table's order.

Column: ppat.1006517.s004.xlsx-ST1_Proteins-Unnamed_12
Caption: at least 2 spectral counts, but not in the linker resin or blank samples (**S1 Table**)  List of proteins identified by LC/MS/MS with C60 affinity purification, normalized to linker-control.(XLSX)  Click here for additional data file
Genes (131): ACADM ACLY ACOT7 AHCY AHSA1 AK2 ANP32B ANXA7 ARF3 ARF4 ARF5 ARGLU1 ARL6IP4 ATP5F1A ATP5F1B BLVRB CACYBP CAND1 CBX5 CCT2 CCT3 CCT5 CCT6A CCT7 CDC37 CLIC4 CLTC CPNE1 CPSF6 CSE1L CSK CTPS1 DARS1 DDX39A DDX46 DEFA3 DHX15 DHX9 ECI1 EEF1B2 EIF3F EIF4G1 EIF4G2 FABP5 GART GFAP GLRX3 GMPS HINT1 HMGB1 HNRNPA0 HNRNPD HNRNPDL HNRNPL HSD17B10 HSP90AB1 IDH3A KPNA2 KPNA4 LARS1 LIG1 LUC7L3 MDH2 MOB1A MTHFD1 NACA NOLC1 NUDC PAICS PCBP1 PCMT1 PCNA PDCD6IP PDIA6 PGAM1 PGAM5 PPA1 PPP1CA PPP2R2A PRDX5 PRDX6 PTBP1 RAB10 RAB11B RAB14 RAB1A RAC2 RBBP4 RPL13A RPL14 RPL15 RPL23 RPL26 RPL28 RPL3 RPL31 RPL34 RPL36A RPL36AL RPL4 RPL7A RPL8 RPS15A RPS27 RPS6 RPS7 RPS8 RRM2 RUVBL1 RUVBL2 SAE1 SAR1A SET SF3B1 SFXN1 SLC25A5 SNRPD1 SNRPD2 SSB SUB1 TCP1 TLN1 TRAP1 TUBB3 TUFM UBE2M UBE2N UBE2V1 VDAC1 VDAC2 XPO1

Column: ppat.1006517.s005.xlsx-Sheet1-Unnamed_3; ppat.1006517.s005.xlsx-Sheet1-Unnamed_17
Caption: Beadchip. We found 1695 probes significantly affected by C60 (FDR<5%, at least 1.5 fold, **S2 Table**)  List of mRNA induced by C60 relative to NaB and DMSO controls in Mutu I cells.(XLSX)  Click here for additional data file
Genes (1140): AAGAB ABCB6 ABCC5 ABCG1 ABHD14A ABHD6 ABHD8 ABLIM1 ABR ACBD6 ACOX3 ACSM3 ACTMAP ADA ADA2 ADAM19 ADARB1 ADK ADM ADPRHL1 ADRM1 AFF2 AFG2B AGFG1 AGO3 AHI1 AHNAK2 AIDA AIG1 AK1 AK2 AKIRIN2 ALDH16A1 ALDH1A1 ALDOA ALDOC ALG10B ALG11 ALG13 ALKBH7 ALPK1 AMDHD1 AMH AMN1 AMY2A AMZ2 ANAPC7 ANK1 ANKRD16 ANKRD24 ANKRD36B ANKRD37 ANKZF1 AOC2 AOC3 AP1S2 APBB1IP APBB3 APEX1 APH1B APMAP APOBEC3B APOM APPBP2 ARAP2 ARB2A ARG2 ARHGAP10 ARHGAP19 ARHGEF39 ARHGEF6 ARHGEF7 ARID2 ARL3 ARPP19 ARRDC3 ARSB ARV1 ASF1B ASGR1 ASIC3 ASL ASPM ATG5 ATMIN ATOSA ATP5MG ATP6V0A2 ATP6V1C1 ATP8A1 ATRAID AURKA AVL9 AVP B3GLCT B9D2 BAIAP2L2 BANF1 BASP1 BCCIP BCKDHA BCL11A BCL2L1 BCL6 BFSP2 BID BLTP1 BMP1 BMP2K BMP7 BMPR2 BNIP3 BNIP3L BORA BPHL BRD9 BRI3BP BRICD5 BRK1 BRWD1 BTF3 BTG1 BUB1 C19orf25 C1orf122 C1orf216 C1orf53 C2 C21orf91 C2orf15 C2orf76 C5 C6orf120 C9orf43 C9orf85 CABLES2 CADPS CALM1 CALM3 CALML4 CAMK2D CAMKMT CAMLG CAMP CAPRIN1 CARD9 CASP1 CASQ2 CAST CAVIN4 CC2D1B CCDC167 CCDC171 CCDC78 CCDC92 CCL22 CCNB1 CCNB1IP1 CCNB2 CCNE1 CCNE2 CCNI CCNL1 CCT5 CCT6B CD247 CD27 CD2BP2 CD37 CD38 CD47 CD48 CD68 CD74 CD81 CD82 CD86 CDC20 CDC25C CDCA7L CDK19 CDK2AP1 CDKN1B CDKN3 CEACAM1 CEBPG CENATAC CENPA CENPE CENPU CETN3 CFAP251 CFAP68 CFAP96 CFB CGGBP1 CHAF1A CHCHD5 CHLSN CHMP4A CIAO3 CIMAP1D CIRBP CISD2 CKS2 CLCN3 CLEC2D CLEC4A CLK1 CLN5 CLPTM1L CLSPN CLTCL1 CLYBL CNIH1 CNOT9 COIL COL7A1 COL9A2 COLEC11 COMMD8 COPG2 COPS2 COPS6 COPS7A COQ2 COQ8A COTL1 COX11 CPEB3 CPSF2 CPSF3 CRELD1 CRIP2 CSF2RA CSNK1E CTC1 CTDSP1 CTNNAL1 CTNNBIP1 CTRL CTSC CTSL CUL4B CXCR5 CXorf38 CYB5D1 CYB5D2 CYB5R5 CYBC1 CYFIP2 CYRIA CYSRT1 DAPL1 DBNDD2 DBNL DCAF17 DCBLD2 DCUN1D3 DDB2 DDIT4 DDX19A DDX28 DDX46 DEF8 DEGS1 DENND5A DENND6B DEPDC1 DGKE DHPS DHRS1 DHRS11 DHRS13 DIP2A DIPK1B DLGAP5 DMAC2L DMC1 DNAJB4 DNAJB6 DNAJC12 DNAJC21 DNAJC30 DNHD1 DNMT3B DOCK10 DOK3 DPCD DPH5 DUSP3 DUSP5 DYNLT1 DYNLT2B DYRK2 DYRK4 EARS2 EBPL ECE2 ECPAS EDF1 EEF1A1 EEF1AKMT1 EFCAB11 EFCAB14 EFCAB3 EFEMP2 EGLN1 EGR1 EHBP1L1 EHD4 EIF2A EIF2AK2 EIF2B3 EIF2S2 EIF3A EIF3C EIF4A1 EIF4A2 EIF4B EIF4E2 ELK4 ELOB ELP2 ELP4 ENAH ENO2 ENO3 ENSA EPB41L5 EPHB4 EPOR ERCC5 ERMAP ERMARD ERMN ERN1 ERP44 ESAM ESPNL ETNK1 EVL EWSR1 EXOC4 EXOSC6 EYA3 FAAP100 FABP5 FAIM FAM161A FAM162A FAM167A FAM177A1 FAM20B FAM81A FANCB FASN FASTKD5 FBLN5 FBXL18 FBXL20 FBXO15 FBXO22 FBXO28 FBXO4 FBXW2 FCMR FDX1 FERRY3 FGD2 FHIT FIS1 FKBP11 FLII FLNB FMNL3 FMO4 FNTB FOXD4 FOXD4L1 FRMD6 FRMD8 FTH1 FXR1 GABPB1 GABPB2 GALK2 GANAB GATD1 GATD3 GBE1 GBP1 GCAT GCH1 GLG1 GNB1L GORASP1 GPD2 GPR19 GPRIN1 GPS2 GPX1 GPX4 GRAMD1A GRAMD1B GRAMD1C GRIN2C GRK4 GSDME GSE1 GSTZ1 GTF2A1L H2BC5 HACD2 HADH HAGHL HAUS4 HDDC3 HELQ HERPUD1 HES6 HESX1 HILPDA HINT2 HINT3 HK1 HK2 HLA-DMB HLA-DRB4 HMGB1 HMGB3 HMGCL HMGN2 HMMR HNRNPA1 HNRNPDL HNRNPU HPS4 HS1BP3 HSBP1 HSD17B14 HSD17B8 HSD3B7 HSP90AA1 HSPA13 HSPA4 HSPA5 HSPBAP1 HTR3A HYAL3 IBA57 ICA1L ICOSLG IDH2 IDS IER5 IFFO1 IFI35 IFI44 IFIT2 IFT57 IGBP1 IGIP IGLL1 IL20RB ILF3 IMMP2L IMPDH2 INCENP INO80B INPP1 INPP5A INTS3 IP6K2 IPO4 IPO7 IRF9 ISG15 ITCH ITFG2 ITGB3BP ITPKB IZUMO4 JADE1 JAM2 JMJD8 JPT1 KBTBD11 KCND1 KCNRG KCTD13 KDM4B KIAA0319 KIAA1958 KIF20A KISS1R KLF6 KLHDC4 KLHL14 KLHL7 KMT2E KMT5B KRT72 KRT86 KYAT1 KYAT3 L3MBTL4 LAGE3 LAMA2 LAMA5 LAMP1 LAMP2 LAMTOR2 LCMT2 LDHA LDHC LDLRAP1 LEP LEPR LETMD1 LGALSL LIAS LMBR1 LMNB2 LNPEP LRP2 LRWD1 LSAMP LTB LTBP4 LY86 LYG1 MACO1 MAG MAGT1 MAN1B1 MAP3K7CL MAP4K4 MAPK1IP1L MARK3 MAX MCM5 MCM8 MCMDC2 MCPH1 MCTS1 MDP1 MELK METTL26 MFGE8 MFSD8 MIB2 MID1 MIMS1 MLLT11 MLLT6 MLST8 MMS22L MNS1 MOB4 MORC2 MOSMO MPI MROH8 MRPL12 MRPL24 MRPL41 MRPL52 MRPS21 MRPS30 MRRF MS4A7 MSH2 MSH3 MSH5 MSI2 MSL3 MSMP MST1 MT1A MT1F MT1H MT1X MTF2 MTHFD2 MTHFD2L MTSS1 MUTYH MYBPHL MYC MYL5 MYL6 MYO19 MYO1G MYO9B MYOM2 MZF1 N4BP1 N4BP2 NAA38 NAGLU NAMPT NASP NAT10 NAXE NBEA NBPF10 NBPF8 NCKAP1L NDC1 NDUFA6 NEIL1 NENF NHLRC2 NKD2 NLE1 NLRP11 NLRP8 NME2 NOA1 NOB1 NONO NPEPL1 NPR2 NPRL3 NPW NR3C1 NRGN NSD2 NSD3 NSFL1C NSMCE1 NSRP1 NTAN1 NTAQ1 NUCB1 NUDT18 NUDT2 NUF2 NUFIP1 NUP210 NUS1 OAS2 OCIAD1 OGFOD3 OMA1 OR13A1 OSBPL3 OSTC OTUD1 OXA1L P4HA1 P4HA2 PABPC4 PALLD PAN2 PANK1 PAQR6 PARD6A PARM1 PARP12 PARP2 PARP3 PARVB PCED1B PCF11 PCNX1 PDCD6IP PDE6G PDK3 PDXK PELI1 PEX13 PEX16 PEX7 PFKFB3 PFKFB4 PFKL PGAM1 PGAM4 PGAM5 PGAP6 PGK1 PHB1 PHF14 PHF19 PHYKPL PIBF1 PIERCE1 PIF1 PIGM PIGO PIGQ PIGW PIK3R1 PILRB PIM1 PINK1 PITPNM1 PJVK PKD1 PKIA PKIG PKN1 PLAAT4 PLAG1 PLCXD1 PLEKHF1 PLEKHH3 PLK1 PLPP1 PLS1 PMEPA1 PMF1 PMPCB PMS2 PMVK PNCK PNPT1 POFUT4 POLR1D POLR1E POLR2A PPA2 PPDPF PPFIA4 PPIL3 PPP1R10 PPP1R13L PPP1R3F PPP1R8 PPP2R1B PPP2R3C PPP2R5C PPP3CA PRAG1 PRDM2 PRDX2 PRELID3A PRICKLE1 PRKACB PRMT2 PRMT6 PRR11 PRUNE2 PSMC3IP PSPC1 PSRC1 PTBP2 PTCD2 PTGER4 PTH2 PTMA PTPMT1 PTPN12 PTPN22 PTPRE PTPRT PUM2 PVRIG PXMP2 PYHIN1 QPRT QTGAL R3HDM2 RAB29 RAB40C RAB5IF RABIF RAD1 RAD51B RAD51C RALA RALB RALGDS RALGPS2 RAN RASAL1 RASSF1 RB1 RBBP4 RBBP9 RBM14 RBM15 RBM17 RBM3 RBMS1 RBPJ RDH10 RDH5 REEP5 RER1 RFC2 RFC3 RFX2 RFX3 RFX7 RGS2 RHBDD1 RHBDF1 RHBDL1 RIDA RIF1 RMC1 RMND5A RNASE4 RNASEH2C RNASET2 RNF181 RNFT2 RNMT RPA3 RPL10A RPL15 RPL23A RPL34 RPL36A RPL37 RPLP0 RPP21 RPRD2 RPS23 RPS24 RPS29 RPUSD1 RRM2 RRP7A RSRC1 RSU1 RTCA RUBCNL RUFY3 RUMY1 RUMY2 RUMY4 RUNDC3A RUNX3 RUVBL1 S100A3 S100PBP SAMD13 SAPCD2 SAT1 SAXO5 SAXO6 SBK1 SC5D SCMH1 SCPEP1 SDHAF4 SEC14L1 SEH1L SELENOP SELENOT SERBP1 SERPINA9 SERPINI1 SETD3 SF3A3 SFT2D2 SFXN5 SHD SHMT1 SHPK SIVA1 SKA2 SKP1 SLAMF6 SLAMF7 SLC10A2 SLC12A5 SLC16A10 SLC16A7 SLC19A1 SLC23A1 SLC24A1 SLC25A10 SLC25A20 SLC25A36 SLC27A3 SLC27A5 SLC29A1 SLC2A1 SLC30A5 SLC33A1 SLC33A2 SLC35A5 SLC35E3 SLC35F5 SLC35G1 SLC37A4 SLC38A10 SLC38A2 SLC38A6 SLC39A3 SLC48A1 SLC9A1 SLC9B1 SLCO2B1 SLCO3A1 SLCO4A1 SLF1 SLF2 SLX1A SLX4 SMIM19 SNRNP200 SNRNP48 SNTA1 SNX13 SNX29 SNX5 SON SP110 SP140 SPA17 SPACA6 SPACA9 SPAG1 SPAG9 SPATS2L SPCS3 SPRED2 SPRING1 SPTBN4 SQSTM1 SRBD1 SRI SRP14 SRR SRRD SSH3 SSR2 ST6GALNAC4 STAP1 STAT1 STC1 STIM2 STK11 STN1 STOX1 STXBP6 SULT1A3 SUPT3H SYBU SYF2 SYNCRIP SYNE2 SYT15 SYTL1 TADA2A TAF5 TAS2R5 TBC1D19 TBC1D22A TBCA TBCE TCAP TCEA2 TCF19 TCF25 TCHP TCP11L1 TCP11L2 TEDC1 TERT TEX14 TEX2 TFB1M TFRC THBS3 THBS4 THG1L THRAP3 THRSP THYN1 TIAL1 TICAM2 TIGAR TIGD5 TIMELESS TK1 TK2 TKFC TLR7 TLR9 TM2D2 TM7SF3 TMBIM4 TMEM106C TMEM116 TMEM131L TMEM154 TMEM17 TMEM203 TMEM209 TMEM218 TMEM237 TMEM250 TMEM256 TMEM38A TMEM44 TMEM45A TMEM86B TMEM8B TMEM9B TMX4 TNFRSF13C TNFRSF17 TNFRSF21 TNFSF8 TNIP1 TOGARAM1 TOMM20 TOP3A TOR1AIP2 TP53 TPCN1 TPGS2 TPM1 TPMT TPP2 TRAK2 TRANK1 TRIM22 TRIM3 TRIM33 TRIM66 TRIM74 TRIOBP TRPV1 TSC22D1 TSLIG1 TSLIG2 TST TTC23 TTC31 TTC9C TTK TUBA4A TUBB2A TUBB3 TUBG1 TUFT1 TXNIP U2SURP UBA5 UBA52 UBALD2 UBASH3B UBE2D4 UBE2G2 UBE2L3 UBE2N UBQLN1 UBR2 UCN UFL1 UGGT1 UHRF1 UMODL1 UNC13B UNG UPB1 UPRT UQCC1 UQCC2 UQCR10 USB1 USP30 USP4 USP49 UTP14A UTY UVSSA VAPA VARS2 VCF2 VEGFA VGLL4 VIL1 VPREB3 VSIR WBP4 WDR1 WDR26 WDR33 WDR36 WDR4 WDR5 WDR54 WDR55 WDR90 WEE1 WNT10A WNT5A WRN WSB1 WT1 WWOX WWP2 XPC XPR1 XRCC1 YBEY YJEFN3 YPEL5 ZBED8 ZBTB2 ZBTB25 ZC3H14 ZC3H8 ZCWPW1 ZDHHC11 ZGPAT ZNF174 ZNF18 ZNF25 ZNF277 ZNF337 ZNF33B ZNF346 ZNF394 ZNF395 ZNF423 ZNF428 ZNF446 ZNF526 ZNF558 ZNF581 ZNF589 ZNF594 ZNF626 ZNF669 ZNF738 ZNF770 ZNF789 ZNF831 ZNF860 ZRANB3
